Paper: PMC3989533
Source: Rummagene, which extracts columns of genes from supplementary tables. Genes are given as human symbols even where the study used another organism, and not in the table's order.

Column: v1.xml-TABLE_I-Gene
Genes (10): PPP6C, GRIN2A, NRAS, BRAF, RAC1, TTN, MUC17, ERBB4, MUC7, PREX2
